Paper: PMC11403496
Source: Rummagene, which extracts columns of genes from supplementary tables. Genes are given as human symbols even where the study used another organism, and not in the table's order.

Column: mmc1.xlsx-Sheet1-ZMYND8-interacting_proteins_in_BioGRID
Genes (185): INTS5, ZNF687, LRRC8B, RREB1, ZFYVE9, NOAZFP, BCL11A, INTS3, TSPYL1, TOP1, KRAS, PRDM5, CDK2AP2, BPIFB1, BRPF1, CHD3, RBM8A, CHD5, HMG20A, AR, RERE, DDB1, MBD3, INTS10, WDR4, CD6, SNX6, TRAF3IP3, NOTCH2, BRD2, RPL15, FXR2, APEX1, INTS13, MTA2, ESF1, RPS24, ARAP2, ESR2, AGBL1, ZCCHC10, TANC1, MEN1, RPS3A, P4HA3, YY1, MBD2, H4C1, RBBP7, ZCCHC17, E2F6, BRD4, MTA1, SMARCA4, CBX3, RCOR2, TIPARP, CDK2AP1, HDAC2, RASSF1, NPM1, NUP43, TRIM67, FBXW7, MACROH2A2, JPH1, RPL22, GATAD2A, TSPYL2, GRAP2, CIT, ZNF219, GATAD1, DHX9, ZRANB1, MTA3, FAXC, MACROH2A1, FOXJ2, WDR76, PHF20L1, BRD3, PYCR3, CSNK2A1, NUCLEOLIN, SFMBT1, NR2C2, FHOD1, ECT2L, RBMX, EBNA1BP2, NAA40, PRKCB, CSNK2B, KPNA3, H2AX, TNKS2, USP7, KDM5C, CHERP, TSPYL6, HNRNPM, HADHA, ARG2, SAFB, ATN1, ADCY9, DDX24, DNAH9, CADPS, SUMO2, ZNF532, HECW2, CIC, XRCC6, PBXIP1, ZNF592, SOX2, MYCN, WWC1, TRIM28, DNAH7, H2BC3, TNKS, ZNF408, ZBTB7A, TERF2IP, FMR1, ZBTB2, VIRMA, CSNK2A2, NSMCE1, H2AC4, SPOP, MLKL, KDM1A, INTS1, H2AZ1, MGA, RBBP4, FBXO22, SAMD1, BCL11B, BCL6, APC2, INTS14, CSNK1E, RCOR3, ZNF512B, CTNNBL1, GATAD2B, ESR1, CHD4, TFAM, DOT1L, ERBB2, PDCD2L, GSE1, SUPT4H1, ATRX, LUZP1, HNRNPR, SSRP1, LLGL2, CMAS, SIN3B, KDM5A, HDAC1, POLR2B, RCOR1, SMC5, H3C1, APOD, MEOX2, HMG20B, INTS6, KCTD17, NSRP1, PHF21A, PSMD5, RPS27L, POLR1G, S100P, H2BC21, LONRF3
